Source: Rummagene, which extracts columns of genes from supplementary tables. Genes are given as human symbols even where the study used another organism, and not in the table's order.

Genes (6): PRRT2, ITPR3, TRPC6, TRPC7, OPN4, GAPDH
Column: main.nxml-Table_3-Gene

Paper: PMC12800482
